Paper: PMC8878044
Source: Rummagene, which extracts columns of genes from supplementary tables. Genes are given as human symbols even where the study used another organism, and not in the table's order.

Column: pharmaceutics-14-00392.nxml--Group
Caption: compared with the negative group, except for the group treated with LNCt 7mg/kg (G4). **Table 5**  Immunoglobulin profile of broilers prophylactically treated with toltrazuril formulations at 21 days of ageG1G2G3G4G5G6G7
Genes (6): C6orf47 MSH5 GPANK1 PRB3 CLIC1 BAG6

Column: pharmaceutics-14-00392.nxml--Segment
Genes (5): GPANK1 MSH5 CLIC1 BAG6 C6orf47
